Paper: PMC11631235
Gene lists read by software from the paper's tables and supplementary files (Rummagene). Names were converted to human gene symbols, whatever the organism studied; row order is not kept.

Column: EHF2-11-4127-s002.xlsx-non-ttn_up-gene
Genes (19): ABCC9 BAG3 DES DSP EMD FKTN FLNC LAMP2 LMNA MYBPC3 MYH7 PTPN11 RBM20 SCN5A SGCG SYNE1 TNNC1 TNNI3 TNNT2
